Paper: PMC8185549 (part 2 of 2)
Gene lists read by software from the paper's tables and supplementary files (Rummagene). Names were converted to human gene symbols, whatever the organism studied; row order is not kept.

Column: EMMM-13-e13579-s018.xlsx-Plate_2-Unnamed_19
Caption: defined post hoc using a univariate 3‐component statistical model we developed in R (Dataset **EV3**)  Dataset EV2  Click here for additional data file
Genes (14): ATP5IF1 ATP6V1A BBC3 BCS1L FAM222A HK1 HSDL2 MICU3 MRPS7 NDUFC1 PDSS2 SLC25A15 TRMT11 UQCC1

Column: EMMM-13-e13579-s018.xlsx-Plate_2-Unnamed_20
Caption: defined post hoc using a univariate 3‐component statistical model we developed in R (Dataset **EV3**)  Dataset EV2  Click here for additional data file
Genes (14): ACAD8 AKAP1 AMACR APEX2 BNIP1 DCAKD ECHDC1 FPGS MTFR2 MTG1 NDUFAF5 RAB11FIP5 SMCP TIMM8A

Column: EMMM-13-e13579-s018.xlsx-Plate_2-Unnamed_21
Caption: defined post hoc using a univariate 3‐component statistical model we developed in R (Dataset **EV3**)  Dataset EV2  Click here for additional data file
Genes (14): ACOD1 ACOT9 AGMAT IARS2 ISCU MOGS MRM3 NDUFA5 NUDT19 OGDH SDHAF2 TEFM THEM4 TRMT10C

Column: EMMM-13-e13579-s018.xlsx-Plate_2-Unnamed_22
Caption: defined post hoc using a univariate 3‐component statistical model we developed in R (Dataset **EV3**)  Dataset EV2  Click here for additional data file
Genes (14): ABCB6 ABCD1 C19orf12 CLPX COX10 DHODH ETFBKMT FASTKD1 HSCB MIGA2 NGRN SMIM20 TBC1D9B VDAC2

Column: EMMM-13-e13579-s018.xlsx-Plate_2-Unnamed_23
Caption: defined post hoc using a univariate 3‐component statistical model we developed in R (Dataset **EV3**)  Dataset EV2  Click here for additional data file
Genes (9): ALDH3A2 BCL2L13 DNM1L EIF4EBP2 GUK1 KIAA1191 MFN1 OPA1 YME1L1

Column: EMMM-13-e13579-s018.xlsx-Plate_3-Unnamed_2
Caption: defined post hoc using a univariate 3‐component statistical model we developed in R (Dataset **EV3**)  Dataset EV2  Click here for additional data file
Genes (9): ABCB8 ANXA2 CYBC1 DNM1L NME2 NT5M OPA1 PLGRKT YME1L1

Column: EMMM-13-e13579-s018.xlsx-Plate_3-Unnamed_3
Caption: defined post hoc using a univariate 3‐component statistical model we developed in R (Dataset **EV3**)  Dataset EV2  Click here for additional data file
Genes (14): ACADS ATP5MGL COX6C GOLPH3 LRRK1 NDUFS6 NUDT9 PNPO PYCARD REXO2 SDHA SLC11A2 SUPV3L1 VPS13A

Column: EMMM-13-e13579-s018.xlsx-Plate_3-Unnamed_4
Caption: defined post hoc using a univariate 3‐component statistical model we developed in R (Dataset **EV3**)  Dataset EV2  Click here for additional data file
Genes (14): ARG2 ATG2B BLTP3A C1orf53 CLYBL CORO6 HDDC2 IFI6 MAPK1 PIF1 PRKCE PTPMT1 STX17 TMX2

Column: EMMM-13-e13579-s018.xlsx-Plate_3-Unnamed_5
Caption: defined post hoc using a univariate 3‐component statistical model we developed in R (Dataset **EV3**)  Dataset EV2  Click here for additional data file
Genes (14): ALDH1B1 CCS ETFB GLYAT GSTA4 MARCHF5 MRPL21 MTFP1 MTIF2 MTPAP PDK2 PHYKPL SLC25A4 TIMM10

Column: EMMM-13-e13579-s018.xlsx-Plate_3-Unnamed_6
Caption: defined post hoc using a univariate 3‐component statistical model we developed in R (Dataset **EV3**)  Dataset EV2  Click here for additional data file
Genes (14): ADCK2 ALDH2 CHCHD3 CPS1 FKBP8 FUNDC1 GFER HDHD5 MRPL13 MRPL3 MRPL44 NDUFS5 OXR1 PPA2

Column: EMMM-13-e13579-s018.xlsx-Plate_3-Unnamed_7
Caption: defined post hoc using a univariate 3‐component statistical model we developed in R (Dataset **EV3**)  Dataset EV2  Click here for additional data file
Genes (14): CEP89 COX7A2 DLD HADHB IMMP1L MAPK3 METAP1D MIPEP NDUFAF1 OGT PAK5 PTS TANGO2 TMEM65

Column: EMMM-13-e13579-s018.xlsx-Plate_3-Unnamed_8
Caption: defined post hoc using a univariate 3‐component statistical model we developed in R (Dataset **EV3**)  Dataset EV2  Click here for additional data file
Genes (14): ASPDH ATP5F1C BNIP3 BTBD16 CTU1 GLDC IBA57 LRRC10 MTERF4 MTHFD2 QTRT1 RAF1 SEPTIN4 SNPH

Column: EMMM-13-e13579-s018.xlsx-Plate_3-Unnamed_9
Caption: defined post hoc using a univariate 3‐component statistical model we developed in R (Dataset **EV3**)  Dataset EV2  Click here for additional data file
Genes (14): ADGRL2 AK2 ATP5MC3 CLUH COA3 COX20 HMGCL MRPS28 PIN4 PYCR2 SFXN1 TBC1D32 TCIRG1 ZDHHC8

Column: EMMM-13-e13579-s018.xlsx-Plate_3-Unnamed_10
Caption: defined post hoc using a univariate 3‐component statistical model we developed in R (Dataset **EV3**)  Dataset EV2  Click here for additional data file
Genes (14): ANXA1 BOLA1 HACL2 HNRNPK METTL9 MICOS13 MMACHC OXLD1 RIMKLB RPL35A SIRT3 SLC25A28 TIMM8B TMEM126A

Column: EMMM-13-e13579-s018.xlsx-Plate_3-Unnamed_11
Caption: defined post hoc using a univariate 3‐component statistical model we developed in R (Dataset **EV3**)  Dataset EV2  Click here for additional data file
Genes (14): BCO2 CAPN10 CMC2 DNMT1 GJA1 MTFR1L PMPCB RNASEH1 RNF185 SFXN3 TMEM160 TMEM256 TRPC4AP UQCR10

Column: EMMM-13-e13579-s018.xlsx-Plate_3-Unnamed_12
Caption: defined post hoc using a univariate 3‐component statistical model we developed in R (Dataset **EV3**)  Dataset EV2  Click here for additional data file
Genes (13): ALDH1L1 DNAI4 DNM1L ETFRF1 GATM NDUFAF2 NIF3L1 NIPSNAP3B OPA1 PTCHD4 SELENOO YME1L1 YWHAQ

Column: EMMM-13-e13579-s018.xlsx-Plate_3-Unnamed_13
Caption: defined post hoc using a univariate 3‐component statistical model we developed in R (Dataset **EV3**)  Dataset EV2  Click here for additional data file
Genes (14): ADH6 CHCHD2 CYP27B1 DEPP1 DPYSL4 EPRS1 HDHD3 LETMD1 MLEC MRPL58 PRDX2 SPART TOMM5 TPP1

Column: EMMM-13-e13579-s018.xlsx-Plate_3-Unnamed_14
Caption: defined post hoc using a univariate 3‐component statistical model we developed in R (Dataset **EV3**)  Dataset EV2  Click here for additional data file
Genes (13): CARD19 DGUOK DNM3 DUS2 MRPL48 NARS2 RTN4IP1 SFXN2 TFAM TIMM29 TMEM101 TOMM34 UQCRFS1

Column: EMMM-13-e13579-s018.xlsx-Plate_3-Unnamed_15
Caption: defined post hoc using a univariate 3‐component statistical model we developed in R (Dataset **EV3**)  Dataset EV2  Click here for additional data file
Genes (14): AMBRA1 COX18 DMAC2L DUSP21 FADS1 MALSU1 MCEE MIEF2 PGK1 RHOT2 RPS6KB1 SCO1 TMLHE TOMM20L

Column: EMMM-13-e13579-s018.xlsx-Plate_3-Unnamed_16
Caption: defined post hoc using a univariate 3‐component statistical model we developed in R (Dataset **EV3**)  Dataset EV2  Click here for additional data file
Genes (14): AARS2 ACSM3 ARL2BP ATP5F1B DEPTOR HSPA8 KLHDC9 MRPS6 MRS2 NR3C1 RHOT1 SLC22A4 TANC2 YARS2

Column: EMMM-13-e13579-s018.xlsx-Plate_3-Unnamed_17
Caption: defined post hoc using a univariate 3‐component statistical model we developed in R (Dataset **EV3**)  Dataset EV2  Click here for additional data file
Genes (14): ACSF2 AKAP10 COA1 COX6A2 CYB5R1 CYC1 IDH1 MCU MPC1 NDUFB8 OGDHL PCCB PDSS1 SLC8A3

Column: EMMM-13-e13579-s018.xlsx-Plate_3-Unnamed_18
Caption: defined post hoc using a univariate 3‐component statistical model we developed in R (Dataset **EV3**)  Dataset EV2  Click here for additional data file
Genes (14): ALDH1L2 ATP5ME BPHL BRI3BP DTYMK HARS2 MRPL34 MTRF1L PPM1K PRELID2 PTCD2 SLC25A31 SPR TRMT2B

Column: EMMM-13-e13579-s018.xlsx-Plate_3-Unnamed_19
Caption: defined post hoc using a univariate 3‐component statistical model we developed in R (Dataset **EV3**)  Dataset EV2  Click here for additional data file
Genes (14): ACAD11 ACSM1 ASB9 ATG4D CRYZ DOK6 GSR ISCA1 LSS MPV17 MRPL37 NDUFB5 SLIT3 TAMM41

Column: EMMM-13-e13579-s018.xlsx-Plate_3-Unnamed_20
Caption: defined post hoc using a univariate 3‐component statistical model we developed in R (Dataset **EV3**)  Dataset EV2  Click here for additional data file
Genes (14): ACSS1 GK MARS2 MISO1 MRPL15 MRPL35 MRPS15 NDUFA2 OPA3 PISD TMEM143 TYMP UCP2 VAMP1

Column: EMMM-13-e13579-s018.xlsx-Plate_3-Unnamed_21
Caption: defined post hoc using a univariate 3‐component statistical model we developed in R (Dataset **EV3**)  Dataset EV2  Click here for additional data file
Genes (14): ABAT ABHD10 AIFM3 BAX BCKDHB COQ9 COX7A2L FTL KCNMA1 MAOB MMADHC MTCP1 NFS1 PYURF

Column: EMMM-13-e13579-s018.xlsx-Plate_3-Unnamed_22
Caption: defined post hoc using a univariate 3‐component statistical model we developed in R (Dataset **EV3**)  Dataset EV2  Click here for additional data file
Genes (14): ACSL3 ATIC COQ8B DDIT4 DLAT GLOD5 GRSF1 PARK7 PUS1 PYROXD2 SLC25A27 SLC25A47 SPSB3 TARS2

Column: EMMM-13-e13579-s018.xlsx-Plate_3-Unnamed_23
Caption: defined post hoc using a univariate 3‐component statistical model we developed in R (Dataset **EV3**)  Dataset EV2  Click here for additional data file
Genes (9): ACACB BOLA3 DNM1L LACTB NDUFB7 OPA1 RPL5 SLC25A3 YME1L1

Column: EMMM-13-e13579-s018.xlsx-Plate_4-Unnamed_2
Caption: defined post hoc using a univariate 3‐component statistical model we developed in R (Dataset **EV3**)  Dataset EV2  Click here for additional data file
Genes (9): ATP5F1D COX8A DNM1L ELAC2 LDHD MYL10 NIPSNAP3A OPA1 YME1L1

Column: EMMM-13-e13579-s018.xlsx-Plate_4-Unnamed_3
Caption: defined post hoc using a univariate 3‐component statistical model we developed in R (Dataset **EV3**)  Dataset EV2  Click here for additional data file
Genes (14): ALKBH7 BPNT1 COA5 DCXR DENND2D FTMT GUF1 MRPL4 RUVBL2 SPHKAP TFB1M TOMM70 UBL4B UQCC5

Column: EMMM-13-e13579-s018.xlsx-Plate_4-Unnamed_4
Caption: defined post hoc using a univariate 3‐component statistical model we developed in R (Dataset **EV3**)  Dataset EV2  Click here for additional data file
Genes (14): AFG3L2 ARMCX1 CEND1 COMTD1 DHX32 FXN KCNJ1 NDUFC2 RAI14 RSAD2 SDHB SFXN4 TRAF6 TRIT1

Column: EMMM-13-e13579-s018.xlsx-Plate_4-Unnamed_5
Caption: defined post hoc using a univariate 3‐component statistical model we developed in R (Dataset **EV3**)  Dataset EV2  Click here for additional data file
Genes (14): ARMS2 CLIC5 COQ5 ENOSF1 HAGH MGARP MGST1 MRPS35 NAXD PITRM1 RMDN1 SLC25A16 SLC25A43 VDAC1

Column: EMMM-13-e13579-s018.xlsx-Plate_4-Unnamed_6
Caption: defined post hoc using a univariate 3‐component statistical model we developed in R (Dataset **EV3**)  Dataset EV2  Click here for additional data file
Genes (14): ATPAF2 BCAT1 CHCHD7 DHFR2 DNAJA1 HAX1 KIF1B MICOS10 MPG MTFR1 NDUFA8 PHB2 SLC25A18 ZZEF1

Column: EMMM-13-e13579-s018.xlsx-Plate_4-Unnamed_7
Caption: defined post hoc using a univariate 3‐component statistical model we developed in R (Dataset **EV3**)  Dataset EV2  Click here for additional data file
Genes (14): AK3 ASAH2 AUH G0S2 GRPEL2 MLYCD MRPL38 MRPS26 PAPSS1 RIMS3 SH3GLB1 SLC25A2 TACO1 THAP3

Column: EMMM-13-e13579-s018.xlsx-Plate_4-Unnamed_8
Caption: defined post hoc using a univariate 3‐component statistical model we developed in R (Dataset **EV3**)  Dataset EV2  Click here for additional data file
Genes (14): ACOT1 ALDH5A1 ATP7B DAOA DHTKD1 EFHD1 GTPBP10 HPDL MRPL57 MSRA MTARC1 MTX1 POLRMT PSEN1

Column: EMMM-13-e13579-s018.xlsx-Plate_4-Unnamed_9
Caption: defined post hoc using a univariate 3‐component statistical model we developed in R (Dataset **EV3**)  Dataset EV2  Click here for additional data file
Genes (14): AIFM1 ATP5PD CCDC90B CRY1 FDX2 FSIP2 MMUT MRPL53 NDUFS2 RHOA RIDA RSRP1 SPG7 UQCC4

Column: EMMM-13-e13579-s018.xlsx-Plate_4-Unnamed_10
Caption: defined post hoc using a univariate 3‐component statistical model we developed in R (Dataset **EV3**)  Dataset EV2  Click here for additional data file
Genes (14): ACAA2 ARMC1 DACT2 ECHS1 GMFB GSTK1 LETM2 LRRC59 LYSMD2 MRPL30 MTERF3 NDUFAF6 SHMT2 SLC25A34

Column: EMMM-13-e13579-s018.xlsx-Plate_4-Unnamed_11
Caption: defined post hoc using a univariate 3‐component statistical model we developed in R (Dataset **EV3**)  Dataset EV2  Click here for additional data file
Genes (14): ADCK5 ADHFE1 ALKBH1 AMPD2 HIBADH IMMP2L KYAT3 MAPK12 MAVS MRPL23 MRPS34 P2RY12 RAB11B SLC25A1

Column: EMMM-13-e13579-s018.xlsx-Plate_4-Unnamed_12
Caption: defined post hoc using a univariate 3‐component statistical model we developed in R (Dataset **EV3**)  Dataset EV2  Click here for additional data file
Genes (12): AGXT ARGLU1 BAG2 BLTP3B DNM1L DOCK8 GPX1 LAP3 MECR OPA1 TIMMDC1 YME1L1

Column: EMMM-13-e13579-s018.xlsx-Plate_4-Unnamed_13
Caption: defined post hoc using a univariate 3‐component statistical model we developed in R (Dataset **EV3**)  Dataset EV2  Click here for additional data file
Genes (14): AFG2A COX17 DNAJC4 FHIT GLRX5 GTPBP6 HSD3B2 MRPL18 NDUFV2 SLC35E1 TDRD7 TOMM6 UCP1 UQCRC2

Column: EMMM-13-e13579-s018.xlsx-Plate_4-Unnamed_14
Caption: defined post hoc using a univariate 3‐component statistical model we developed in R (Dataset **EV3**)  Dataset EV2  Click here for additional data file
Genes (14): ARMC10 C1QBP COX7B2 CRLS1 DNMT3A ESR2 FANCG LRRK2 MPV17L2 MRPL1 MRPS16 NME4 NQO1 SLC25A41

Column: EMMM-13-e13579-s018.xlsx-Plate_4-Unnamed_15
Caption: defined post hoc using a univariate 3‐component statistical model we developed in R (Dataset **EV3**)  Dataset EV2  Click here for additional data file
Genes (14): ABCF2 ACAT1 ACOT2 C2orf69 CYB5R3 DMAC1 ECI1 NDUFA12 PDK3 PNKP PPIF TDRKH VDAC3 YJEFN3

Column: EMMM-13-e13579-s018.xlsx-Plate_4-Unnamed_16
Caption: defined post hoc using a univariate 3‐component statistical model we developed in R (Dataset **EV3**)  Dataset EV2  Click here for additional data file
Genes (14): BRINP3 COASY DUSP26 GLS2 GPT2 HELZ2 IMMT MCCC1 MSTO1 NDUFA1 NDUFS3 OAS1 RPL10A SLC35F6

Column: EMMM-13-e13579-s018.xlsx-Plate_4-Unnamed_17
Caption: defined post hoc using a univariate 3‐component statistical model we developed in R (Dataset **EV3**)  Dataset EV2  Click here for additional data file
Genes (13): ACSM5 COX15 COX6A1 EVI5L ISOC2 MRPL24 OXA1L PANK2 RPL36AL SPATA19 TMTC3 TUSC2 USP34

Column: EMMM-13-e13579-s018.xlsx-Plate_4-Unnamed_18
Caption: defined post hoc using a univariate 3‐component statistical model we developed in R (Dataset **EV3**)  Dataset EV2  Click here for additional data file
Genes (14): AKR1B1 AP2M1 BNIP3L FASTK HIGD2A HMGCS2 OSGEPL1 PPP1R14A PRDX5 PTRH1 RPS14 RUNDC3B SMURF1 UBE2H

Column: EMMM-13-e13579-s018.xlsx-Plate_4-Unnamed_19
Caption: defined post hoc using a univariate 3‐component statistical model we developed in R (Dataset **EV3**)  Dataset EV2  Click here for additional data file
Genes (14): BLOC1S1 CYP27A1 EMC2 MFN2 NDUFAB1 PDE2A SAMM50 SLC25A21 SLC25A29 SLC44A1 STAR THG1L TP53AIP1 TST

Column: EMMM-13-e13579-s018.xlsx-Plate_4-Unnamed_20
Caption: defined post hoc using a univariate 3‐component statistical model we developed in R (Dataset **EV3**)  Dataset EV2  Click here for additional data file
Genes (14): AGPAT4 AGXT2 FECH LONP1 MRPS23 NUDT2 PET100 PRODH SETD4 SH3BP5 SNCA SPATA2L SUCLA2 UQCRB

Column: EMMM-13-e13579-s018.xlsx-Plate_4-Unnamed_21
Caption: defined post hoc using a univariate 3‐component statistical model we developed in R (Dataset **EV3**)  Dataset EV2  Click here for additional data file
Genes (14): ADPRS AKR1B15 DMPK FKBP4 GFM1 GLS GM2A MRPL39 MTO1 NIPSNAP2 PAICS RPL6 UQCC2 UQCRH

Column: EMMM-13-e13579-s018.xlsx-Plate_4-Unnamed_22
Caption: defined post hoc using a univariate 3‐component statistical model we developed in R (Dataset **EV3**)  Dataset EV2  Click here for additional data file
Genes (14): ABCA9 ADCY10 FOXRED1 GCSH HADHA LRRC24 MCUB MRPL16 MTIF3 POLG2 SLC9B2 TIMM50 TOP3A WASF1

Column: EMMM-13-e13579-s018.xlsx-Plate_4-Unnamed_23
Caption: defined post hoc using a univariate 3‐component statistical model we developed in R (Dataset **EV3**)  Dataset EV2  Click here for additional data file
Genes (9): DNM1L GLOD4 NAGS NDUFB2 OPA1 PKM TAL2 TEX47 YME1L1

Column: EMMM-13-e13579-s018.xlsx-Plate_5-Unnamed_2
Caption: defined post hoc using a univariate 3‐component statistical model we developed in R (Dataset **EV3**)  Dataset EV2  Click here for additional data file
Genes (9): BSG DNM1L NDUFA7 NDUFS7 OCIAD1 OPA1 STOML2 TMEM141 YME1L1

Column: EMMM-13-e13579-s018.xlsx-Plate_5-Unnamed_3
Caption: defined post hoc using a univariate 3‐component statistical model we developed in R (Dataset **EV3**)  Dataset EV2  Click here for additional data file
Genes (14): CBR4 HEBP1 LARS2 NDUFB10 PDIA3 PLIN5 PPP1R12B PPP1R15A RPLP2 SAT2 SLC25A25 SRBD1 SYNJ2BP TMEM177

Column: EMMM-13-e13579-s018.xlsx-Plate_5-Unnamed_4
Caption: defined post hoc using a univariate 3‐component statistical model we developed in R (Dataset **EV3**)  Dataset EV2  Click here for additional data file
Genes (14): AMT ARMCX3 FAM162A FDPS GALK2 GSE1 GSTP1 LACTB2 PRDX3 PRR5L QRSL1 TMEM69 TRAP1 TTC32

Column: EMMM-13-e13579-s018.xlsx-Plate_5-Unnamed_5
Caption: defined post hoc using a univariate 3‐component statistical model we developed in R (Dataset **EV3**)  Dataset EV2  Click here for additional data file
Genes (14): ABCB7 ATCAY CYP11B2 GADD45GIP1 GDPD1 MRPS5 MTRES1 NDUFAF3 PRELID1 RPS8 SFXN5 SLC25A20 SUCLG2 UBE3B

Column: EMMM-13-e13579-s018.xlsx-Plate_5-Unnamed_6
Caption: defined post hoc using a univariate 3‐component statistical model we developed in R (Dataset **EV3**)  Dataset EV2  Click here for additional data file
Genes (14): AASS ACADSB DDX28 DECR1 DNLZ FAHD1 MAPK11 METTL17 MRPS17 NUDT8 PPOX RPL3 SETD9 TRNT1

Column: EMMM-13-e13579-s018.xlsx-Plate_5-Unnamed_7
Caption: defined post hoc using a univariate 3‐component statistical model we developed in R (Dataset **EV3**)  Dataset EV2  Click here for additional data file
Genes (14): ABCG2 BBOX1 BCL2L1 CARS2 CMC4 DNAJC11 HIGD1A MRPL49 MRPS10 OAT PSTK SLC25A36 TK2 XRCC3

Column: EMMM-13-e13579-s018.xlsx-Plate_5-Unnamed_8
Caption: defined post hoc using a univariate 3‐component statistical model we developed in R (Dataset **EV3**)  Dataset EV2  Click here for additional data file
Genes (14): ABHD11 AP2B1 COX11 DARS2 FHL1 GLUD2 HIBCH IDH3A LYRM7 PRDX6 PRODH2 PTRH2 SLC25A13 TOMM20

Column: EMMM-13-e13579-s018.xlsx-Plate_5-Unnamed_9
Caption: defined post hoc using a univariate 3‐component statistical model we developed in R (Dataset **EV3**)  Dataset EV2  Click here for additional data file
Genes (14): ARG1 DGLUCY EXD2 GFM2 MRRF MUL1 PNPLA8 POR RPL15 SLC25A10 SLC25A14 SLC25A30 SQOR TFRC

Column: EMMM-13-e13579-s018.xlsx-Plate_5-Unnamed_10
Caption: defined post hoc using a univariate 3‐component statistical model we developed in R (Dataset **EV3**)  Dataset EV2  Click here for additional data file
Genes (14): ACOT7 ACYP2 COQ2 COX16 ETHE1 FGFR1OP2 GGPS1 MMAA MMAB MRPS24 MTX3 PHYHIPL SLC25A32 SLC25A46

Column: EMMM-13-e13579-s018.xlsx-Plate_5-Unnamed_11
Caption: defined post hoc using a univariate 3‐component statistical model we developed in R (Dataset **EV3**)  Dataset EV2  Click here for additional data file
Genes (14): ASS1 CHCHD5 CHDH CRAT DHRS7B FKBP11 FLAD1 GTPBP8 LYRM9 NDUFB4 NSUN4 PET117 PRKCA RPUSD3

Column: EMMM-13-e13579-s018.xlsx-Plate_5-Unnamed_12
Caption: defined post hoc using a univariate 3‐component statistical model we developed in R (Dataset **EV3**)  Dataset EV2  Click here for additional data file
Genes (13): BCLAF3 CDIPT DHRS1 DHRS2 DNM1L GCAT GPX4 NDUFB9 OPA1 PCMT1 UBE2N VIM YME1L1

Column: EMMM-13-e13579-s018.xlsx-Plate_5-Unnamed_13
Caption: defined post hoc using a univariate 3‐component statistical model we developed in R (Dataset **EV3**)  Dataset EV2  Click here for additional data file
Genes (14): CPOX HSP90AB1 IDH3B MTERF1 MTHFD1L PHB1 PLS3 PTCD1 RPS3 SMIM12 SUGCT TMEM70 UQCRC1 USP42

Column: EMMM-13-e13579-s018.xlsx-Plate_5-Unnamed_14
Caption: defined post hoc using a univariate 3‐component statistical model we developed in R (Dataset **EV3**)  Dataset EV2  Click here for additional data file
Genes (14): ADGB AKR1C4 CNP GK2 LAMC1 LMAN1 MRM2 PC PDF PDK4 PDP2 RPN2 RPS15A SLC25A5

Column: EMMM-13-e13579-s018.xlsx-Plate_5-Unnamed_15
Caption: defined post hoc using a univariate 3‐component statistical model we developed in R (Dataset **EV3**)  Dataset EV2  Click here for additional data file
Genes (14): AURKAIP1 CA5B CERK CLPB CMC1 CREB1 ERCC6L2 GLUD1 HOGA1 HSD17B10 OTX2 PTPN11 SLC25A12 TUBB3

Column: EMMM-13-e13579-s018.xlsx-Plate_5-Unnamed_16
Caption: defined post hoc using a univariate 3‐component statistical model we developed in R (Dataset **EV3**)  Dataset EV2  Click here for additional data file
Genes (13): APTX DLST DUSP18 GATD3 HEATR6 HEMK1 HSPA9 MTFMT OXNAD1 PLPBP RPL30 SDHAF1 TRMT5

Column: EMMM-13-e13579-s018.xlsx-Plate_5-Unnamed_17
Caption: defined post hoc using a univariate 3‐component statistical model we developed in R (Dataset **EV3**)  Dataset EV2  Click here for additional data file
Genes (14): ACOT13 ANTKMT C14orf119 FAM185A GLYCTK MPC2 MRPL17 MRPS18C NUBPL PDHB RMDN3 STARD13 TOMM7 TOP1MT

Column: EMMM-13-e13579-s018.xlsx-Plate_5-Unnamed_18
Caption: defined post hoc using a univariate 3‐component statistical model we developed in R (Dataset **EV3**)  Dataset EV2  Click here for additional data file
Genes (14): ANGEL2 COXFA4L2 CRYAB METTL8 MRPS18A MTCH1 MYH10 PPTC7 SLC25A35 SLIRP TYMS WDR31 WSCD1 ZNG1B

Column: EMMM-13-e13579-s018.xlsx-Plate_5-Unnamed_19
Caption: defined post hoc using a univariate 3‐component statistical model we developed in R (Dataset **EV3**)  Dataset EV2  Click here for additional data file
Genes (14): AARD ATP5F1A COA7 LIAS MRPL22 NDUFAF7 PCK2 PGAM5 RAB40AL RACK1 SLC25A37 TIMM21 TSPOAP1 VAT1

Column: EMMM-13-e13579-s018.xlsx-Plate_5-Unnamed_20
Caption: defined post hoc using a univariate 3‐component statistical model we developed in R (Dataset **EV3**)  Dataset EV2  Click here for additional data file
Genes (14): ATP5MC1 ATP5MK C15orf61 CDK1 CISD2 GPAM HADH MFF MRPL19 MSRB2 MTERF2 NTHL1 SLC25A19 WARS2

Column: EMMM-13-e13579-s018.xlsx-Plate_5-Unnamed_21
Caption: defined post hoc using a univariate 3‐component statistical model we developed in R (Dataset **EV3**)  Dataset EV2  Click here for additional data file
Genes (13): ABCB10 CALR DNAJC30 GCDH HK2 IDH3G MYH9 NME3 RMND1 SLC9A6 SPATA18 TPI1 TXN2

Column: EMMM-13-e13579-s018.xlsx-Plate_5-Unnamed_22
Caption: defined post hoc using a univariate 3‐component statistical model we developed in R (Dataset **EV3**)  Dataset EV2  Click here for additional data file
Genes (14): ABCE1 ACSL1 ACSS3 ATP5MG ATPAF1 CDK5RAP1 CISD1 MIX23 MTHFD1 RARS2 RIPK3 TIMCC UQCR11 WSCD2

Column: EMMM-13-e13579-s018.xlsx-Plate_5-Unnamed_23
Caption: defined post hoc using a univariate 3‐component statistical model we developed in R (Dataset **EV3**)  Dataset EV2  Click here for additional data file
Genes (9): ACLY ATP5F1E DNM1L GLRX2 MRPL55 MRPL9 NOA1 OPA1 YME1L1

Column: EMMM-13-e13579-s018.xlsx-Plate_6-Unnamed_3
Caption: defined post hoc using a univariate 3‐component statistical model we developed in R (Dataset **EV3**)  Dataset EV2  Click here for additional data file
Genes (5): ALDH7A1 MRPS21 MYG1 SSBP1 TIMM9

Column: EMMM-13-e13579-s018.xlsx-Plate_6-Unnamed_4
Caption: defined post hoc using a univariate 3‐component statistical model we developed in R (Dataset **EV3**)  Dataset EV2  Click here for additional data file
Genes (5): C6orf136 KGD4 MTG2 RNASEL SURF1

Column: EMMM-13-e13579-s018.xlsx-Plate_6-Unnamed_5
Caption: defined post hoc using a univariate 3‐component statistical model we developed in R (Dataset **EV3**)  Dataset EV2  Click here for additional data file
Genes (5): CHCHD10 MYO19 NUCB2 PNKD TIMM22

Column: EMMM-13-e13579-s018.xlsx-Plate_6-Unnamed_6
Caption: defined post hoc using a univariate 3‐component statistical model we developed in R (Dataset **EV3**)  Dataset EV2  Click here for additional data file
Genes (5): ACOT8 CISD3 MYOM2 PDE12 TIMM23B

Column: EMMM-13-e13579-s018.xlsx-Plate_6-Unnamed_7
Caption: defined post hoc using a univariate 3‐component statistical model we developed in R (Dataset **EV3**)  Dataset EV2  Click here for additional data file
Genes (5): CKMT1A NDUFA10 NDUFB1 SLC25A53 TIMM23B

Column: EMMM-13-e13579-s018.xlsx-Plate_6-Unnamed_8
Caption: defined post hoc using a univariate 3‐component statistical model we developed in R (Dataset **EV3**)  Dataset EV2  Click here for additional data file
Genes (5): CKMT1B COXFA4 NDUFA3 TSPO YME1L1

Column: EMMM-13-e13579-s018.xlsx-Plate_6-Unnamed_9
Caption: defined post hoc using a univariate 3‐component statistical model we developed in R (Dataset **EV3**)  Dataset EV2  Click here for additional data file
Genes (5): BLID CLIC1 NDUFA6 QTRT2 TUBB

Column: EMMM-13-e13579-s018.xlsx-Plate_6-Unnamed_10
Caption: defined post hoc using a univariate 3‐component statistical model we developed in R (Dataset **EV3**)  Dataset EV2  Click here for additional data file
Genes (5): COX8C GSTZ1 HTRA2 NDUFS1 VARS1

Column: EMMM-13-e13579-s018.xlsx-Plate_6-Unnamed_11
Caption: defined post hoc using a univariate 3‐component statistical model we developed in R (Dataset **EV3**)  Dataset EV2  Click here for additional data file
Genes (5): DDT KLK6 NEU4 PNPLA4 VARS2

Column: EMMM-13-e13579-s018.xlsx-Plate_6-Unnamed_12
Caption: defined post hoc using a univariate 3‐component statistical model we developed in R (Dataset **EV3**)  Dataset EV2  Click here for additional data file
Genes (8): ATPSCKMT DNAJA3 DNM1L NLN OPA1 PDPR WDR81 YME1L1

Column: EMMM-13-e13579-s018.xlsx-Plate_6-Unnamed_13
Caption: defined post hoc using a univariate 3‐component statistical model we developed in R (Dataset **EV3**)  Dataset EV2  Click here for additional data file
Genes (5): DMAC2 DNAJC28 NME1 THNSL1 YWHAE
